Gene lists read by software from the paper's tables and supplementary files (Rummagene). Names were converted to human gene symbols, whatever the organism studied; row order is not kept.

Genes (8): GFAP, VDR, IGF1R, NOS2, IGF1, MRC1, MOG, ARG1
Column: AUR-13-870-s003.docx-0-Gene
Caption: expression levels were considered by computing Pearson correlations (GraphPad Prism v.8; Tables S2 and S**3**)  Supplementary Table 3: Pearson's correlation analyses for possible relationships between gene expression levels and age, RNA quality (RIN) and postmortem interval (PMI) for all genes in white matter (WM)  Click here for additional data file

Genes (7): NOS2, VDR, IGF1R, MRC1, CD68, GAPDH, TBP
Column: AUR-13-870-s001.docx-0-Target_or_Reference_Gene
Caption: Master Mix (Qiagen, Valencia, CA), cDNA template, and gene‐specific primers (sequences shown in Table **S1**)  Supplementary table 1: Primer sequences for PCR amplification reactions for each gene  Click here for additional data file

Genes (10): GFAP, MOG, IGF1, VDR, MRC1, GAPDH, TBP, IGF1R, CD68, ARG1
Column: AUR-13-870.nxml--Protein_name
Caption: using independent t‐tests, with equality of variances analyzed using the Levene's test [SPSS (version 2**4**]  Results of Independent t‐Tests for Comparison of White Matter Gene Expressions in Controls and ASD Brain DonorsReference genesbGFAPMOGHLDARIL1βNOS2IGF1IGF1RVDRARG1MRC1PPARγ

Genes (9): GFAP, ARG1, CD68, MOG, VDR, IGF1R, IGF1, NOS2, MRC1
Column: AUR-13-870-s002.docx-0-Gene
Caption: on gene expression levels were considered by computing Pearson correlations (GraphPad Prism v.8; Tables **S2**)  Supplementary Table 2: Pearson's correlation analyses for possible relationships between gene expression levels and age, RNA quality (RIN) and postmortem interval (PMI) for all genes in gray matter (GM)  Click here for additional data file

Paper: PMC7540672
